Source: Rummagene, which extracts columns of genes from supplementary tables. Genes are given as human symbols even where the study used another organism, and not in the table's order.

Genes (5): TRPV4, KCNN4, GAPDH, KCNN3, NOS3
Column: fphar-16-1545050.nxml-TABLE_1-Unnamed_0

Paper: PMC11906683
